Paper: PMC8436218
Source: Rummagene, which extracts columns of genes from supplementary tables. Genes are given as human symbols even where the study used another organism, and not in the table's order.

Column: mmr-24-05-12401.nxml--Unnamed_0
Caption: of myeloid cell differentiation’ and ‘positive regulation of hemopoiesis’ (Fig. 6D). The screened circRNAs (**Table VI**)  Significantly differentially expressed circRNAs between RMPP and NRMPP groupsPOLA2MTHFD1LUBAP2LINTS3CAPRIN1USP6NLADAMTS20PRMT2NFRKBXPR1TCONS_00024174PICALMPHC1KAZNPUM1MCM10NOP2KIF5BEPHA2SPATA21EIF4BMAPKAP1RAB13
Genes (10): ADARB2 EGR2 CD300H HBZ PTGS2 FOSL1 CXCL8 IFI27 TREML4 C4BPA

Column: mmr-24-05-12401.nxml--Unnamed_5
Genes (12): CXCL8 EGR2 C4BPA TREML4 HBZ IFI27 CD300H MT-CO1 FOSL1 ADARB2 PTGS2 CD300C

Column: mmr-24-05-12401.nxml--Gene_symbol
Genes (22): PICALM RAB13 ADAMTS20 NOP2 KIF5B PHC1 MAPKAP1 PUM1 EIF4B POLA2 SPATA21 USP6NL EPHA2 NFRKB PRMT2 MCM10 MTHFD1L CAPRIN1 INTS3 UBAP2L XPR1 KAZN
